Source: Rummagene, which extracts columns of genes from supplementary tables. Genes are given as human symbols even where the study used another organism, and not in the table's order.

Genes (29): ISG20 GBP1 IFIH1 NCF2 SELL JAK2 NMI CD47 ETS1 IRF7 IFI44 XAF1 CASP4 STAT2 IFIT3 VIM CCL5 GBP2 POMP CD69 AIF1 USP18 OAS1 CD9 CASP1 TAP2 EIF2S2 IFI16 WARS1
Column: vetres-41-07.nxml--Gene_name
Caption: displaying a Log2 ratio > 1.000 and 4 with a Log2 ratio > 2.000 (**Tab. II**)  Changes in expression levels of ISG differently regulated after infection with the Eystrup strain of CSFV. The ISG listed were found differently regulated between the two CSFV strains. Eystrup (E) and Paderborn (P) gene expression values correspond to the mean Log2 ratio related to the non-infected reference. Bold data are two-class SAM significantD1ECell death/apotosisIFIH1XAF1OAS1IFI44NMICASP4CASP1USP18IFI16IRF7POMPCD47ETS1Antiviral responseISG20GBP2GBP1CCL5Mobility/adhesionSELLCD9VIMSignalingSTAT2JAK2NCF2Antigen presentationTAP2SLA-DMbSLA-DRaProtein translationWARSEIF2S2Inflammatory responseAIF1Lymphocyte activationCD69UnknownIFIT3

Paper: PMC2775166
